Source: Rummagene, which extracts columns of genes from supplementary tables. Genes are given as human symbols even where the study used another organism, and not in the table's order.

Genes (103): JAK1, CASP1, PARP1, FURIN, RAD51D, DHFR, SCG3, MMP9, FGF3, JUN, NGF, GSTA1, NFE2L2, POU2F1, NCOA1, UGT1A4, RIPK1, CDK7, MMP14, IGBP1, APEX1, IRS1, ARNT, HCFC1, ALK, TYMS, RAD51C, IHH, IL6, IL1R2, PLCG1, GSTZ1, CYP2A6, CD44, GSS, PSMC4, KRI1, CCND1, POLB, TRAF2, HIF1A, FADD, ERCC1, APTX, CYP1A2, NAPA, ACTB, CYP1A1, NTRK1, MBP, HSD17B6, BRCA2, DERL1, RRM2, XPA, XRCC1, UNC5B, KLC1, DCTD, HSPD1, MAPK1, PDZK1, TP53, CXCR4, GSTM1, SNAPC4, PPP4C, TRADD, GGH, VEGFA, LDHB, SOD1, TPMT, STAT6, AHR, KRR1, MAP3K5, IL1B, CHRNB4, MSH2, ERCC5, GSTA2, HSD17B1, NSF, TLN1, IL18, SNAPC2, RAD23B, FGF1, PIP5K1C, TIMP1, HTT, PSMD10, IL4R, CD36, SPAG9, STX8, THBS1, PCNA, FOXA1, GSTM2, RAF1, GAS6
Column: oncotarget-08-87263-s003.docx-0-ID; oncotarget-08-87263-s003.docx-0-Name
Caption: Betweenness value over 0 were gained, and these genes were listed out in the **Supplementary Table 2**

Genes (209): MMP11, HLA-A, TGFBR1, IL1A, LRIG3, KDM1A, CHRNA4, FASLG, CLPTM1L, CDH13, MSH2, TP63, MMP3, PTHLH, ATM, BCL2, MBD4, MGMT, FAS, SLC34A2, SOX2, ATF3, FHIT, NKX2-1, ABCC2, IL4R, CYP17A1, MLH1, MTHFR, CCL2, ACE, FGF9, FGFR1, AKT1, IGF2R, HSPB1, NCOA3, NDRG1, CDKN2A, EML4, EGFR, CASP7, GSTM2, APC, PARP1, FOXO3, RASSF1, CHRNA3, BIRC5, GCLC, VEGFA, CYP3A4, EPHX1, BRAF, DUSP3, TP73, XRCC1, OGG1, RECK, NAPG, TGFA, HIF1A, APEX1, FGFR2, PPARG, ERCC2, NRG1, AREG, GSTP1, RRM1, SOD2, CYP1A1, DAPK1, SMARCA4, MOK, CASP8, GGH, XRCC3, CDH1, IRF1, CCDC6, SELENOS, DCK, IL4, RAD51, TMSB4X, MMP9, CCNH, PTEN, CASP9, BAP1, IL10, AKR1C1, APCDD1, IL2, ERCC4, IL6R, CYP3A5, IL13, MMP1, CHRNA5, MET, CSF3, UGT1A1, CASP10, TNF, MT3, CAT, IL1B, TGFB1, CTLA4, ERBB2, STAT3, ERCC6, CCND1, COMT, LIG3, RB1, BRCA1, GSTM1, TNFRSF1B, CDA, TPM3, NNAT, CD74, TFG, MAP2K1, MAP2K2, AURKA, CYP2C19, ADAMTS1, MDM2, TPR, HIP1, NFE2L2, KRAS, CYP2E1, MMP2, MPO, GSTT1, RET, NOS3, NQO1, SLC19A1, IL1RN, RAF1, NAT2, CHFR, TGFBR2, EXO1, IGF1R, PXN, TP53BP1, VDR, MUTYH, ENO2, CXCL8, STK11, GNAS, FOXM1, XRCC2, PLCH1, CHGA, ROS1, CASP3, ERCC1, CYP19A1, TNFRSF1A, DHFR, PYCARD, GSTM3, PTGS2, TP53, SPP1, CYP2D6, CYP1B1, LTA, BRCA2, TERT, XPA, PRR13, IL6, CD9, KDR, EGF, ALK, IFNG, AKT2, PPIA, ATR, IFNAR2, PIEZO2, AXL, TYMS, FZD4, EZR, PIK3CA, FGFR4, DDR2, NAT1, AGER, SYP, SDC4, UCHL1, KIF5B, ABCG2, LIG4, BCL2L11, SLC2A1
Column: oncotarget-08-87263-s002.docx-0-ABCB1
Caption: total (no repetition). The specific gene name and database source were included in the **Supplementary Table 1**

Paper: PMC5675631
